Gene lists read by software from the paper's tables and supplementary files (Rummagene). Names were converted to human gene symbols, whatever the organism studied; row order is not kept.

Genes (14): CD99 COL11A1 COL1A1 COL1A2 COL22A1 COL3A1 COL4A1 COL4A3 COL5A2 COL5A3 COL9A3 FXYD2 HSPG2 POTEF
Column: proteomes-11-00025.nxml--Protein_Symbol
Caption: differed between slow and fast progressors. Looking at the most significantly upregulated 10 peptides (**Table 3**)  Comparison between progressors and non-progressors within the early stage (G2) CKD group. The top 10 significant peptide fragments, with the highest or lowest fold change based on the differential peptide abundance analysis are listed. The first half of the table refers to upregulated peptides, while the second half to downregulated. Fold change refers to the ratio of mean relative peptide abundance of progressors to non-progressorsUpregulatedCOL5A2HSPG2COL5A3COL4A1COL1A1COL11A1COL3A1DownregulatedCOL9A3COL1A2COL22A1COL4A3FXYD2CD99POTEF

Paper: PMC10534506
